Source: Rummagene, which extracts columns of genes from supplementary tables. Genes are given as human symbols even where the study used another organism, and not in the table's order.

Genes (7): CD14, IL10, IL6, MMP8, MMP9, PTPRC, TIMP1
Column: v1.xml-Table_2-Mediator

Paper: PMC9976951
